Paper: PMC10076407
Source: Rummagene, which extracts columns of genes from supplementary tables. Genes are given as human symbols even where the study used another organism, and not in the table's order.

Column: 10142_2023_1048_MOESM10_ESM.xlsx-补9_3个lncRNA均有关-Supplementary_Table_S9_Differentially_expressed_genes_associated_with_more_than_3-model_lncRNAs
Caption: the differentially expressed genes associated with more than 3-model lncRNAs (Fig. 12E; Supplementary Table **S9**)  (XLSX 21 kb)
Genes (54): ACAD11, ACADL, ACTB, ALDH3B1, ANXA2, AOX1, ATG9B, BACE1, BIRC5, CCNA2, CD40LG, CD69, CDC25C, CDK1, CDKN2A, CDKN3, CSF2, CTSB, CYP1B1, DBH, DMD, E2F1, EPHX2, FN1, GAPDH, GPX8, GSTA2, HTR2A, IGFBP3, IL1RN, ITGA2, ITGAL, KLF2, LOX, MAPK8IP1, NCF2, NOS1, NPPA, PDLIM4, PLAU, PRKCB, PTGS2, RAD51, SELP, SLC2A1, SLPI, TGM2, TP53INP1, TTN, UCN2, UCP2, VASP, VDR, XBP1

Column: 10142_2023_1048_MOESM3_ESM.xlsx-Sheet2-Table_S3_Differentially_expressed_oxidative_stress_genes
Caption: of 148 target genes were plotted in a volcano plot (Fig. 3C; Supplementary Table **S3**)  (XLSX 16 kb)
Genes (148): ABCB1, ACAD11, ACADL, ACE, ACTA1, ACTB, ADRB3, AHR, ALB, ALDH3A1, ALOX5AP, ALPP, ANGPT2, ANK2, ANXA2, AOX1, APOE, ASS1, ATG9B, ATP1A3, BACE1, BDNF, CBS, CCNA2, CD40LG, CD69, CDC25C, CDK1, CDKN2A, CDKN3, CRHR2, CSF2, CTSB, CXCL10, CXCL8, CXCR4, CYP17A1, CYP1B1, CYP24A1, CYP2B6, CYP2C19, CYP2C9, CYP2E1, CYP3A4, DBH, DMD, DNAH8, DUOX2, E2F1, EDNRA, EGF, EPHA3, EPHX2, ERN1, F5, FGF1, FN1, GAPDH, GDNF, GPX2, GPX8, GSTA2, GSTM2, HBEGF, HDAC9, HLA-B, HTR2A, IDO1, IGF2BP1, IGFBP3, IL11, IL12B, IL1A, IL1RN, ITGA2, ITGAL, ITGB2, KCNJ2, KCNJ5, KLF2, LCN2, LOX, LPA, MAPK8IP1, MICB, MMP1, MMP2, MMP3, MMP9, MSR1, MUC5AC, MYH7, MYLK, NAT2, NCF1, NCF2, NOS1, NOS2, NOX1, NOX4, NPPA, OLR1, OXTR, PDIA2, PDLIM4, PENK, PIK3CG, PLA2G2A, PLA2G7, PLAT, PLAU, PLAUR, POMC, PPARG, PRKCB, PTGIS, PTGS2, RAC2, RAD51, REN, RETN, RUNX2, RYR2, SCD, SELL, SELP, SERPINA1, SERPINE1, SLC1A1, SLC2A1, SLPI, TACR1, TERT, TGM2, TIMP1, TNFSF11, TP53INP1, TREM2, TRPA1, TTN, UCN2, UCP2, UGT1A1, UGT1A6, VASP, VDR, XBP1, XDH
